Paper: PMC9334849 (part 3 of 6)
Source: Rummagene, which extracts columns of genes from supplementary tables. Genes are given as human symbols even where the study used another organism, and not in the table's order.

Column: Table_8.xlsx-Sheet1-Unnamed_23
Genes (413): SLCO2A1, TERF1, CD151, CLSTN3, KIF20A, ZNF628, ERI2, KLHL4, SUN2, CDC20, DBF4, NLN, SHCBP1, UBE2C, CDH4, KIF4A, CENPL, TPX2, CCNA2, ASAH1, VWA5A, CHTF8, WDHD1, INTU, MCM3, PHKA1, LIG1, PLAU, PRRX1, ARHGAP12, CENPF, PARVB, NDC80, ENGASE, BUB1, ITPRIP, PGF, RGS7BP, ADAM12, PPP1R3E, CCNB2, IGF2BP1, LRP2, BID, ARHGEF37, PCGF2, FBXL18, H1-0, FAM107A, NGEF, MCM4, THBS4, ERCC6L, PLK1, TMEM68, SORBS2, ACE, EPHB3, LMCD1, ESPL1, MCM5, GART, HACD1, DPY19L1, MYOC, POLQ, PM20D2, RNF144A, CRISPLD1, HCN2, EIF3E, CAD, ATP10A, ST8SIA2, TGM2, SHROOM2, TIPE1, XRCC5, TRIP13, PRPH, RAMP3, HAND2, ADAMTS14, CDK2, PLEKHH3, HHLA2, CMTM6, EHD4, BASP1, KIF18B, SOCS4, EVA1B, SERPINH1, ADA, RNF19A, RBM11, NCAPH2, CENPH, ECH1, NTN4, CDK1, MAP1B, KLF13, SGCD, PRSS12, RAD51, TK1, TYMS, PIMREG, EXO1, NEK2, DEPDC1B, TINAGL1, GCNA, ARVCF, CENPA, TC2N, MCM6, AURKA, UNG, MAP2K6, PRR5, PCDH12, SLC44A3, SPC25, CENPW, MRPL55, PDE4C, RASL11A, FANCD2, RUMY1, MIS12, PLA2G2E, CRABP2, GNG2, SFTPA2, AJAP1, RMI2, SH3BGRL2, ARHGAP19, HK2, FIGNL1, NUF2, BRCA1, MFAP2, MBNL2, MKI67, FEN1, NCAPD3, RRM1, KIF15, PHACTR2, PEBP4, PTPRF, HECTD2, LRATD2, ALDH1A2, CPLX2, GNAI1, MEX3A, CKS1B, NGFR, FGF22, CENPV, LIMD1, ABCA9, DTL, KLHL24, ADAM22, SAMHD1, SERINC2, KPNA2, SMC2, GSTA2, CENPT, SLBP, HTR2A, LMNB1, KCNMB4, TP53TG5, MTFR2, ACKR4, FHIT, SKA3, TSPAN7, ANLN, SPART, CKS2, KIF11, CDH2, DSCC1, TRIM62, MOGAT1, BRINP1, NRBP2, PIK3IP1, FAAH, SMC4, CRYZ, ATRNL1, S100A6, HJURP, G2E3, RACGAP1, FANCL, LGALS8, KLF9, GABARAPL1, SSH1, PI15, VILL, MAD2L1, DLGAP5, CDCA7, ALOX5, LGALS3, P4HA3, ALS2CL, CHRNB2, RRM2, F8, FSCN1, CREB3L1, CENPE, FBXO39, FBN3, C1QTNF2, UHRF1, STMN1, HELLS, KIF23, AADAC, DBNDD2, KNSTRN, BCL2A1, ST6GALNAC3, GTSE1, CENPM, ABI3, LRRC75A, OLFM1, SLC48A1, NUSAP1, EPS8L2, PDGFA, DIO3, AKAP12, PDE5A, P3H2, CAP1, KIF2C, KNTC1, CHEK1, UCHL1, FILIP1L, CIT, BBS2, PLCB2, CASP3, PSD2, NCAPD2, TUBA3E, MTBP, TTLL1, EBF2, TBC1D7, FN3KRP, EMID1, NPTX1, CDC45, RIF1, UCK1, DGUOK, CSGALNACT2, ASPM, RFC5, PALD1, KCNK4, GPR18, SLC16A1, PLXDC2, ALOX5AP, WDR76, MIS18A, PRR11, SPC24, PPP2R2C, BIN1, IGFBP7, AGBL2, ECT2, CIP2A, BIRC5, MAP1LC3C, CCDC15, DNA2, FOLH1, DCTD, ADAMTS9, CKAP2, RAB43, FGF16, PRC1, ZWILCH, CDKN3, TENM4, FRZB, LMO1, SEPTIN12, PKNOX2, CDH17, FANCE, CENPQ, PIEZO2, MARCKS, MMEL1, MYH15, MICAL2, TNFRSF25, TDP1, SPTB, KNL1, INCENP, TTK, USP12, GINS1, H2AJ, NCAPG2, FBXO48, LOXL3, FXYD6, ARHGAP32, CCN4, DEPP1, KIF24, NIF3L1, INPP5K, BARD1, TMBIM4, DIAPH3, HMGB2, MTUS2, TJP3, MELK, PATL2, CCNE2, TSPAN15, RIN2, THBS2, CENPO, LZTS3, PEX11A, MCM2, RTN2, MUS81, RAD54L, MYO1E, TCF21, LY6E, WNT11, DOK4, AMDHD1, UBE2T, B4GALNT3, GADD45A, E2F8, SLC22A4, KIF18A, ARHGEF17, ITM2C, HMGN4, PKIB, SUV39H1, CENPK, SPAG5, MTHFD1L, CCNB3, PBK, RFC3, HMMR, RRAD, CENPI, TBC1D9, DBN1, PTTG1, UXT, TKT, CENPC, NCAPG, MRNIP, MTMR11, NMRK2, CDKN2A, E2F2, BUB1B, HAUS1, POLE, FOXO1, TOP2A, CDCA3, PLK4, SCUBE1, TRPV2, HSD17B11, KIAA1958, MMP16, ENHO, ELN, C1QTNF1, SPATA13, SERINC5, TIMD4, NCAPH

Column: Table_6.xlsx-Sheet1-Subcataneous_fat_E20-D1
Caption: the DEGs (E20 vs. D1) between subcutaneous adipose tissue and abdominal adipose tissue ( **Supplementary Table S6**)  Subcutaneous fat VS Abdominal fat E20-D1 genes list  Click here for additional data file
Genes (1494): RUNDC3A, MCM5, PTGDR, CLDN19, BMP2, KIAA0753, ARRDC1, PIGY, SYNM, ARHGEF28, RAB3C, SOX10, UCKL1, DTX3L, FSD1, CD9, TNFRSF6B, KIF23, ADTRP, SGSH, F10, METTL27, STX10, PLCB2, UBE2T, IRF8, FABP7, INHBB, PPP1R17, PARP9, RNF169, PRKAR2B, BST1, SMPD4, SCRT2, CSRNP2, S1PR1, C7, NPL, DCX, SNTA1, TIMD4, AURKA, C1S, ID3, TIAM1, GINS1, PPM1J, RAD54L2, FAM193B, RNF208, MAP1B, CSF2RA, PUSL1, TBX2, HPSE, ASIC4, NCAPG, SNX19, PARVG, HOXB5, NFKBIE, FNDC3A, TPX2, ENO2, KCNK1, DGKA, LCAT, GYS1, LPAR4, AP4B1, ITGB5, MYCT1, FGFRL1, RFTN1, KLHL6, TCEA3, HGF, ALDH3A2, TMEM39B, CABLES1, LHX6, ZBTB48, ADAP2, CD48, STOML3, SLC46A3, ASPM, ARHGEF10L, PPP1R1A, PLXNC1, BCL6, TIPE3, FLT4, ENGASE, BUB1B, STC1, HOXB8, H6PD, RNASE4, RAB31, GPRIN3, FHL5, DALRD3, ZMYND10, RGS5, LMOD1, S100A16, CXCL8, SUGP1, HOXB4, NTN4, LRRC8C, FANCL, DMGDH, ARHGAP25, CAPN10, ZNF821, FAS, FOS, HMMR, ORAI1, IL17RA, C1QB, ZC3HAV1, AMPD3, PLA2G7, GPR65, DNMT1, RBM47, HES4, PLEKHO1, TNFRSF10B, CDC25B, SNCA, CCNA2, CD83, ARID1B, CCR2, NDE1, DOCK8, KCNJ2, ARHGEF9, CXCL14, ETV7, REEP6, TLR4, NPTX2, NCKAP1L, CYP4V2, DLL1, TNFAIP3, CDH2, LMO7, GAS2L3, RACGAP1, CHMP4C, PRNP, PCGF1, NMRK1, NPTX1, RASGEF1B, KIF18A, CASKIN2, GPR137C, ASB6, MX1, ACOT8, FBXO39, TTK, MAPKAPK3, MGAT4A, NDC80, SLC37A1, MEOX2, ENG, SLC46A1, DNAJA1, TNNC2, CDK2, CDH5, GLCCI1, BCL2A1, SENP1, HYAL3, DENND3, STK10, TOR4A, SAMHD1, NARF, KLHL27, FN1, DPP9, DDX42, JAG2, ABCC5, ABR, MAD2L1BP, CBL, SRRM1, WDR59, STAB1, TICRR, IL15, ZFC3H1, RERGL, IQGAP3, CDK5R1, TAB1, ANPEP, DES, GDA, PANX3, RFFL, KMT2D, DISP3, LAMA3, LRRC8D, OPTC, MGST2, NUP210, MCAM, STARD5, STC2, GJA4, FCRL4, KNSTRN, ABLIM2, MMP28, ZNF142, ATP2B1, RPL37A, GATA2, CHIC1, MTSS1, BBS2, CKAP2, ITPRID2, NPRL3, TTC8, CACUL1, SBNO2, AMPD2, APAF1, CAMK2B, ARHGEF39, KPNA2, DUSP6, AMY2A, MAP3K14, PLPP7, ANKRD11, CTSB, IL10RA, SCG5, HIVEP3, AGPAT3, ERMP1, DOCK2, LRCH1, HIF3A, DENND2D, WRNIP1, RSAD2, PLD1, DOCK11, TJP3, AGTR2, SEC14L1, CNTNAP1, CD80, SUSD4, FAM110D, ZNF687, PLEKHA2, MSH4, GJA5, GBE1, ARHGEF16, DENND6B, ATP2A3, TEK, NETO2, NCAPD3, BCAS1, CCN5, SLA, NAALAD2, SNX22, AGBL5, SOX8, PNPLA6, HELZ2, GLE1, GXYLT1, TNNC1, VOPP1, SRI, LRMDA, MYH9, TTC17, MYO7A, SLC4A1, SUN2, STAT1, ACP5, DNASE2B, GABPB2, PALMD, ETV5, CNDP2, IL6R, LFNG, PIK3AP1, ITGB3BP, CCNJ, RSRP1, SHROOM4, SLC23A2, ENPP2, KDR, MYD88, TMC7, NFKB2, ACKR2, CTSH, PTPN6, CYP17A1, TLR3, ASPA, FUT7, IL16, NRIP1, STK39, CDC42BPA, DPT, TM7SF2, ENTPD3, RIPPLY3, PLXNA2, FERMT1, NCF4, KRT15, GSDMA, LRRK1, PCDHAC1, FHOD1, TRAF3IP3, GLYCTK, SNAI1, GHDC, ITPKA, PTN, LRRN4, WDR90, CYP26B1, GPR20, FRMD4A, TNNI2, NEFL, HAO2, NUSAP1, TTC31, LYPD6, TSPAN18, ARHGAP45, TBC1D13, PSTPIP2, ECE1, IFI30, NCAPH, ELOVL7, DDHD2, PIK3R5, CYP3A4, CASTOR1, ACSL5, SLC49A3, SLC45A4, C3AR1, SNAP91, ARHGAP11A, ZDHHC18, OSBPL7, TNC, ADRA2A, AQP1, TESC, SOX18, NMRK2, LIG1, TIMM10, ELK3, TAPBP, CTNNBIP1, UST, DCLK3, RSPO4, TRIM24, GIPC2, ALOX5, PRKCZ, DPP4, C1orf216, PXK, WDFY2, CNOT10, CARD11, USP44, PRR11, SLCO2A1, CLEC3A, TMEM26, MPZ, FGD5, MST1, EZH2, VEGFC, TK1, SLC12A7, ADAT1, YPEL1, COL28A1, SLX4IP, ECM2, AK1, SLC11A1, SLC9A5, DHX58, VRK2, P2RX4, OGFR, HYLS1, AKR1D1, PYURF, TOP3A, AMN1, BTK, KCNAB2, TCF15, SSRP1, MGME1, PRKCB, MAPT, GRIK1, PHTF2, LMX1B, CD164L2, ATP10D, HELB, DIXDC1, RNF122, COXFA4L3, PLAT, RNFT2, NPNT, RBPMS2, MDFI, GJC1, ANKRD10, ACKR5, MGAT5B, MAP2K3, NCAPD2, NALCN, CHAF1B, IRF5, NREP, CENPF, PTTG2, TRIM33, BMPER, ITPK1, BOC, CCNL2, TICAM1, MYO1A, P2RY8, ANLN, EXOC6, MAN2A2, LDB3, SMOC1, UNC13D, IL4I1, NOTCH1, MAST3, FMNL1, CADM1, IRF1, ALG8, IGFBP2, GRAMD1B, GSE1, CSF1R, IRF7, LIMK2, NPC2, GATD1, CAPN1, HMOX1, MAP1A, SPDL1, TRIM25, F8, CASP7, LY96, CTNNAL1, KCNQ1, PON2, STK17A, RHBDF2, GM2A, KIF11, LOXL1, NCF1, C3orf18, HOXA3, RNPEP, FAM117A, PYCR1, CDKN1A, RUNX1, KRT7, SLC15A2, TMEM119, REM1, ARAP2, MCM10, MSANTD2, MATN2, PRMT7, SHKBP1, TNFRSF11A, MCM4, ZCCHC14, ST8SIA2, SMC2, RBL1, NKAIN4, HEY1, TGIF2, LTF, GCH1, TPGS2, PTGS2, SH3GL3, MEF2D, FYB1, FLI1, SLC1A1, SMARCD1, GCNT1, ST8SIA4, DDX55, CTSC, CMTR1, RPS6, PLAGL2, NEK2, RBM5, LYN, GCNT7, ZFPM1, PLIN2, TMEM68, LUC7L3, IDH1, PROCR, PI15, CLK4, USP49, RGS18, SRGAP1, ALDH1L2, BLK, BUD13, INCENP, OMA1, TTYH2, ZBTB25, RGS3, FBN2, FDFT1, GAN, CPN2, MFSD2B, SIN3A, PFKL, GALNS, SGCG, RANBP3L, ABITRAM, TNFRSF25, RANBP10, TET2, SLC37A2, CDK5RAP1, LSS, ANGPTL5, LIMK1, PHTF1, ARRDC2, SYDE1, ABCA5, ZDHHC12, EYA4, PTPRC, HJURP, CAPN15, C1orf159, MYOZ3, RALA, SLC2A6, MYLIP, TERF2, RAP1GAP2, TEC, IL18R1, IL13RA1, CYTIP, LMNB1, SLC26A11, PNPLA3, LIPC, RASL11A, PRDM15, SATB1, HNMT, LPXN, RHOH, TIPE1, PRIMA1, SLC27A1, ADORA2A, LITAF, DEPDC1, HOOK3, GALK1, VAV3, BMF, GNAI2, ZBTB39, IPMK, MCM3, ITGB3, CYTH4, MCOLN1, NMT1, SMAP2, LRRC8A, PLEKHA6, CLSTN2, ATP1A1, C1QC, MECR, ITGA4, SPC25, RAMP3, RIPOR1, TGFBI, RFTN2, CDC34, CGAS, ATP8A1, HS3ST1, GPR137B, SMIM3, BCO1, NRROS, FAM234B, HEYL, FCHSD2, SYNPO, NTRK3, SMCHD1, SEMA6C, RASL12, MC5R, EVL, STIL, TESK2, TSPAN13, ZC3H7B, B3GNT4, ZNF366, DSCC1, MMP9, TBC1D1, ITGB2, HSPG2, MYH11, LIFR, TMEM140, TNS2, TAF4, TSEN54, RASSF5, GFI1B, CDC42EP3, SOST, DENND2B, TMEM204, ZNF703, CTSS, TEX9, CLCN5, ADA2, CYBB, DRAM1, ACP2, LMO2, VWF, ZNF395, CLCN7, HSPA8, ATP8B3, CCNB3, ASPN, HOXA2, DHH, XKR4, SEMA3F, MAP3K6, PLA2G4A, ITGA2B, SYNGR3, SYNE3, EVA1C, PPIL3, TCIM, KMT2E, CASP9, TNFRSF1B, MLF1, APBA3, NINJ1, PLK2, VSTM2B, WASF3, PLK1, TNRC6C, SZT2, ARSA, CFD, KYAT1, PSTPIP1, TGM3, SLC66A1, GPD1, AOAH, ARHGAP27, TFPI2, NEK8, RAD51D, ZNFX1, HACD4, CENPT, MYLK3, DAPP1, GRIN3A, CASP10, RGS9, ANAPC16, IL33R, ALDOB, FBN3, PLAU, TSPAN32, SYK, SLC4A11, GPX7, RTN1, RRAD, ATXN7L1, FES, STOML1, RGS4, TP63, SUCNR1, AGRN, BTG2, MAPK11, KCNH2, WWC2, ARHGAP30, PLIN4, RNPC3, LZTR1, IGHMBP2, P2RY13, COMT, CRISPLD2, SYNJ2, ACTA2, VGLL4, WFDC1, ASXL1, EIF4E3, ASPHD2, OSBPL11, P2RX7, TSPAN4, TIE1, KDM2A, SLC41A1, TMEM229B, SLC60A1, TRAFD1, RFX2, BLVRA, ESPL1, MMP1, WDCP, STAT2, CDA, PIM1, SRC, ADRA1B, ITPRIP, CPED1, DGLUCY, MYO1F, RFC1, STIM1, KIF2C, TMEM106C, IRAG1, RDH11, ACOD1, SOX17, ACAP1, RUBCN, ANKRD13B, EFNB2, TUB, LGALS2, DDIT4, SUSD1, LIN7A, EMX2, F13A1, MTFR2, MICALL1, MANSC1, ZC3H11A, UROS, PITX2, SDC3, ZNF710, EP400, BCORL1, IGF2BP1, KHDC4, TMEM47, UTRN, SREBF2, OTULINL, GEM, CPZ, CENPH, CCM2, INPP5D, JAG1, G6PC1, MMD2, RGS10, CCDC80, ID1, SPRY3, PLCXD1, INSRR, TBXA2R, ST3GAL1, SLC25A37, CCR5, SLCO2B1, GPR62, MAFG, TNFAIP8, PARVB, TSPO2, MCF2L, DUSP5, HES6, CSF3R, PLEKHA5, FBN1, IKBKE, CHD7, PCBP4, TMEM268, CREBRF, PLEKHG5, SLC16A6, ACSF2, ANKS1A, CRPPA, EOGT, CLK2, TFRC, PPP2R2C, BBS4, CD93, LDHA, SH3BP4, CENPI, GAB3, PER3, STX17, TMPRSS13, ACSBG2, TIAM2, WFIKKN2, ATP6V0D2, CCND3, NMI, RCAN2, CALHM2, CCNF, MITD1, SEMA3G, GFRA4, MGARP, SLBP, ARAP3, GPR34, CD14, SLC29A3, ABLIM3, SPECC1L, HERC3, RNF213, FMNL3, PIK3R6, RASD1, NEURL1B, RNASEL, HPD, NR2F2, ACVRL1, ARHGAP19, FGR, RGMA, INTS9, CTTNBP2NL, HEXB, LRFN5, COL6A2, FILIP1, RASGRP1, IL1RAP, CHODL, ZBTB8B, NOL4L, MIIP, SLC8A1, PDLIM5, ACER2, GTSE1, STK11IP, CENPE, ATP13A2, FOXP4, TENT5C, SQSTM1, MRNIP, ICA1, NCKIPSD, MAPK13, INTS6, PLEKHA7, DLGAP5, MFAP5, RAC2, SCARB1, RGS14, SRD5A3, ETV1, FZD9, ARPC1B, PPP6R2, RNASE6, TBX3, IER5L, LRR1, EFR3B, CPEB2, ATP1B4, HDAC7, CD28, PFKFB2, NEMP1, NTRK2, NMNAT3, MYLK, SPNS3, ABHD3, KAZN, HOXB6, SULF1, COLEC10, G2E3, ADRA2B, LYPD1, FECH, SLC46A2, DOCK9, MEX3D, ABCC9, MAP4K5, CCDC88C, SMC6, ARL4C, ITGA7, PATL2, IRAG2, SOCS2, TAPBPL, HOXB7, FBP1, ADGRF5, MELK, GPATCH8, KCTD12, GRK2, NLRC5, ATF3, SEMA4C, RBMS2, PTGES3, B2M, ZDHHC4, CENPO, EMC6, ENTPD1, GRK3, CNTRL, BORA, TTLL1, PRIMPOL, PDGFRB, CD180, LCP2, NEURL1, BUB1, PHLDB1, MBP, RASSF2, ACE, PTK2B, UBE2C, CXCR1, PLCG2, HLF, NOS3, AGT, B3GALNT1, CLIC2, CENPN, PKN1, VSIG4, DDX11, HOXB2, P2RX1, LAMA5, ARHGDIB, RBBP8, SYNJ1, EFHD2, CNP, CLSTN3, IGSF1, IFITM5, RCSD1, NFIL3, HEPH, TLNRD1, MFNG, CNR1, ZNF341, ITGA3, NT5C2, RNF144A, NBEAL2, MECOM, ADAMTS14, DGKD, ASPG, GCG, CAPN3, ITSN2, PIAS4, B3GNT5, TAGLN, CKS1B, RFX5, SLC43A3, ABHD17C, RIN3, DOCK3, GPR183, NCF2, SPRY4, TMOD4, KCNQ4, MFSD12, TMEFF2, PRKX, PAFAH2, SERPINB1, ACOT13, TLR7, RHPN1, ZMYM3, ABI3, PDE9A, SLCO3A1, IFI6, KCNK5, C4A, ACTG2, NPR3, ERAP1, FITM2, STEAP3, TBXAS1, PHF11, LENG8, P2RX5, MAFB, CALCR, ASAP1, RIF1, STXBP1, NFKBIZ, GGA3, CMKLR1, THRB, SLC36A1, SPIDR, SEMA6B, PGRMC1, ADGRG6, STING1, GASK1B, SLC14A1, EPHA2, RFWD3, GSTO1, SLC4A7, PLP1, GSTA3, MRRF, IFNAR1, ANO8, POLR1B, SOWAHC, ADNP2, LGALS3, TMEM123, BIN2, LGR5, LIPA, YJU2B, SDK1, DDHD1, SASH3, TGFBR2, ENTPD7, FLT1, XIAP, PRR5, ACOT7, PCOLCE, PAPSS2, BTBD8, ME1, CITED2, ADAR, CDCA3, CD40, BCL2L11, CYTH1, BLNK, SLC9A7, TRADD, CHD2, CALCRL, IFI35, SLC7A5, ITGA6, CDC20, MCF2L2, COBLL1, UPP2, CCL4, SEPTIN4, LPP, P2RY1, CDK18, ALOX5AP, MGAT4C, SLC35B4, CREG2, MYO9A, CEP76, ST14, ADGRG1, PCDH18, KIF18B, FGD4, CCNB2, PYGB, TM7SF3, GGT5, IKZF1, LAPTM5, ABCC6, FRMD4B, NFATC2, VNN1, CYP2D6, DEF6, GBGT1, ZNF362, TMEM71, CARD9, CTSD, E2F4, PTAFR, TSPAN2, PRSS23, TTYH3, PAK4, FBH1, PMP2, PARP12, LIMD2, THEM4, PDIK1L, TAL1, EDN1, ADAM33, REEP4, EFNA2, WWP2, SPI1, CENPW, HLX, TPPP3, SOAT1, SLC16A1, EVI2A, FBXO5, EIF2AK2, TMEM245, HTR7, UNC5B, FAM149A, RWDD3, SUV39H1, ASAP2, MALL, SLC16A3, STAU1, RBM43, RHOG, PLEK, KLHL3, TFAP4, BACH1, SMC4, LAMA4, SLC2A5, NADK2, TRIM2, CYB561A3, ECT2, FKBP6, UNK, FKBP15, RHOJ, EPAS1, NUF2, UHRF1, NPC1, RXFP1, KIF4A, PIAS3, APBB1IP, PODXL, PIAS1, TSHZ1, ANKRD9, CFTR, FAM161B, RSPO2, ABCG2, C1QA, EMID1, PLEKHM1, PLA2R1, NECAB3, TUT4, PTPRE, TCIRG1, ATP1B1, RNF44, NAPB, ONECUT3, ASXL2, CD200, FAM13A, TNNT3, FBXL18, WNT16, PHACTR3, ZDHHC7, ST6GAL1, IGSF6, EHMT1, TOP2A, DUSP16, EDNRB, EPHA4, SIPA1, MCM2, NOAZFP, PPIC, MLKL, PMAIP1, PHF2, RASGRP3, NECAP2, GNAO1, E2F8, SSH2, CD44, IL20RA, ANO1, PDLIM1, CDK1, HAGHL, CACNA2D1, AP2B1, MCFD2, MAD2L1, CHTF8, DDX17, BIRC5, ADSS2, RASIP1, C1R, PAN2, KIAA0513, MERTK, RUNX1T1, LCP1, TINAGL1, ARID3B, HOXB3, GMIP, KCNC2, CCM2L, TGFB1, ADPRM, AFAP1L1, TNFRSF21, SWAP70, UTP23, KLHL18, RASAL2, CHTF18, CDC45, FOXM1, GALC, FOXG1, TERF1, SH2D3C, PIK3R1, RHBG, BAHCC1, SAP30L, PLA1A, MPRIP, ARHGAP26, CENATAC, TGM4, RHAG, PPP1R3B, PTGR1, SLC68A1, LBH, HIP1R, ATP6V0D1, MARCO, S1PR2, SORCS2, MYOC, UNC93B1, TRANK1, EEF1D, DCLK1, OTUD4, FOXK2, THSD4, HCFC2, ZDHHC13, P2RY6, ATP6V1C2, NBN, CNN1, SKA3, KIF15, CALM2, ABCC8, PGAP3, IFIH1, SCPEP1, ARHGAP15, SLC44A2, SLC2A9, OCLN, TACC3, CD1B, ELMO3, CHCHD10, GUSB, TMEM154, GATA6, LARGE2, ENTPD2, AQP3, HCLS1, NAGA, GDF11, TMEM168, TTC14, MAP3K21, RPS6KL1, IL1RAPL2, SH2B3, ADAMTSL5, ANK1, TYK2, PRCP, SORL1, DAGLA, TMEM86A, LPCAT3, CMPK2, IFITM3, SNX11, HCK, SH3BP2, TRIQK, C3, GLCE, DLK2, CSTA, PIK3C2B, MLH1, NHSL2, JADE2, PIK3CD, ADD2, PDGFB, ZNF414, DIPK2B, OSBPL3, SEPTIN12, REEP2, SAXO6, PTGER2, EPB42, ISYNA1, CLK1, UGT8, KDM1B, THEMIS2, KAT7, TUBB1, CXCR4, SORBS2, TXNRD1, DOK1, DGAT2, CASP2, COTL1, IQGAP2, MAOA, GCNT4, SOX13

Column: Table_6.xlsx-Sheet1-Abdominal_fat_E20-D1; Table_3.xlsx-abdominal_adipose_tissue-E20_vs_D1
Genes (485): CENPI, CPQ, POF1B, EPB41L4A, COL23A1, TIPE3, CAB39L, CENPH, SLC26A8, SORCS1, GFRA2, PTAFR, CASP14, TNR, MDFI, ENPP1, CDCA3, CD200R1L, LGMN, TMEM117, CCL26, TNFRSF6B, SBK2, RNF19B, CTSO, DOCK3, PODN, CYP1A1, XK, RALGPS1, SLC25A48, ERBB4, CCN5, LAMB3, PGR, MAP10, COL28A1, NRN1, MMD2, THBS1, ATG13, GLUL, PAQR8, OLFML2B, BHLHE41, NMRK2, KAZALD1, FGFR3, LRRC17, PRSS35, CDT1, HSPH1, DHCR24, SUMF1, CKS1B, RNF144A, TFCP2L1, RANBP3L, LGI2, TTC28, CYCS, TNFRSF14, HRH1, DCLK1, LRRC75B, ADAMTSL5, AVPR2, CENPW, NCAPH, MINAR1, WNK4, HTR1A, PPM1L, ITGBL1, EML5, SLC35D3, TMEM184B, NTN1, RRM2, EEF2K, HARBI1, MOB3B, TTC8, ETV4, CDCP2, STARD13, LCAT, TPPP3, CPM, MFNG, COL9A1, SEMA3C, CACNB2, FAM13C, MCRIP2, IL1RAPL2, ADAMTS5, RFX2, BCL2L15, SEMA6D, LECT2, ABCC8, TMEM45A, CXCL14, ENTPD2, IRF4, KCND3, PCGF3, CDHR4, GRIK1, GASK1A, SLC22A4, MC5R, TMEM61, HOMER2, C4A, TMEM132E, PRELP, CDH3, GRIA2, IL36R, ERMN, FGL2, CLEC3A, SMIM3, LOXL1, ISM1, AEN, PROKR2, CRLF1, NUDT1, CPEB2, TOR3A, MCM3, SLC30A10, LSP1, KCNB2, SLC15A2, ADAMTSL3, STC1, CYSLTR1, CRYBA4, MXRA5, PPIL1, ADRA2C, MYO5A, ADRB3, NOP16, SFT2D3, ECM2, SMOC1, GMPR, CRY2, RCC1, LRP2, BMP6, TNFSF4, ASIC4, CCDC80, SCFD2, CFAP263, PTTG1, CILP, FOS, SLC22A16, ARHGAP20, CADPS, APOC3, CDC42BPA, TPPP, MAP7, SRPX, ZMAT4, GPR132, HIF3A, NT5DC3, PGPEP1, KCNQ4, HMCN1, C7, ANKRD13B, ARL15, HES1, MAZ, MOCS1, NPM2, SLC6A14, FAM107B, LAMA2, PDPN, REEP4, GPR141, DDO, SLC5A1, ACCSL, BUB1B, COL7A1, SCD, TMEM200B, DGAT2, KLF9, AMY2A, CADPS2, TPTE2, ACKR4, GSTO1, CCDC169, UPP2, APOA1, ASPN, TBC1D30, TSPAN18, PODXL2, GIN1, SH3RF1, PLXDC1, KCNC2, LRG1, BMAL2, IGFBP4, CHRNB1, TMC1, RRAD, STARD9, PRKAR2B, MATN2, PAG1, HTR3A, SYN3, DAO, ACAN, STOML3, PARM1, IGDCC4, PCBP2, RIPPLY3, GGT7, KCNT2, COL6A3, LACC1, TM4SF19, SLC17A9, MSRB1, SACK1B, SLC16A12, PCLO, BHLHE40, HSD17B1, SLC8A3, XKR6, FAM110C, CNTNAP1, ME3, EHD3, UGP2, ONECUT3, SEZ6L, UPP1, PNPLA2, DOT1L, MEGF11, TIMELESS, CBS, ADRA1D, PKIB, DRAM1, GRIN3A, B3GALNT1, DUSP5, CHID1, TMEM74, TK1, NPTX1, NSG2, AIFM2, AMT, COL4A6, SHMT1, COL6A2, DDIT4, ABCA12, SLITRK1, ITIH5, PLPP7, COL5A1, PTCHD1, ENPP6, AHSA1, HNMT, RNF157, GPRC5B, TENT5C, CKB, TMEM37, ADAMTS13, BIRC5, SOX12, TULP1, LOXL2, DHRS3, CNR1, HSD17B11, SHROOM1, SMURF1, PRC1, PLCB1, HSP90AA1, KLF6, NT5C3B, ENTPD3, C1QTNF12, CMBL, CNKSR1, NPM3, MRNIP, SLC1A7, GJB2, DES, TRABD2B, POLQ, NUAK2, GLIPR2, CNRIP1, CYP17A1, RGMA, CHST7, CKAP2, OSGIN1, ZBTB32, ACOT8, C16orf96, PTGDS, COL14A1, PLIN4, HAVCR1, CPLX2, CAMP, KIAA1755, CSGALNACT1, B3GNT5, MMP13, TSHR, DKK2, OPTC, SLC7A1, GPR85, SLC25A42, NIPA1, C3AR1, SIPA1L2, SUSD3, C3orf70, ADRA2A, RHOF, HAO2, VWCE, PTN, CIB2, TGM3, EGLN3, CA2, INSIG1, LHFPL3, TNIP2, CCDC92B, KCNC4, FREM3, C1QTNF8, NMRAL1, KEL, EGFLAM, BUB1, MYOZ3, TNFRSF11B, EIF4EBP1, STON1, TRPC6, TMEM132B, LGR5, ST14, GPAT3, A4GNT, CYSLTR2, PRSS57, GLB1L, TFPI2, COMP, EXOC3L1, C1S, PATJ, REM1, CABLES2, EPB41L4B, MYO5C, ANXA8, VCAM1, FAM89A, ACOX1, CUBN, SOD3, CTNNA2, NIPAL4, MUSTN1, DNAJA4, GSTA3, PLBD1, IL15, AHRR, MATN3, MCM10, TCF7, RBP7, PHTF2, ADCYAP1R1, INHBB, COL6A1, CDH8, CHCHD10, POLR2K, GINS2, TCEA3, HENMT1, HLF, ADAM19, AOAH, PMP2, LYG2, CAPN14, PSD3, LMOD1, NEFH, JAK1, CNTN4, HRH2, SLC2A6, IL1R1, GRAMD2B, CHODL, FKBP10, COL4A5, SNX11, FBN2, RNASE6, SLC1A1, FREM1, PTX3, FCER2, BNIP3, TXN, GPR183, MIOX, ALDH1L2, ZDHHC20, PRIMA1, ANKRD29, RRP15, LONRF1, LONRF3, BPGM, CPZ, FKBP5, CASP7, LPL, GALNT15, NPAS2, C1QTNF6, HPS5, KCNJ15, PRSS23, DLK1, SHISA9, CRTAC1, C1QA, THRB, SLC35F4, GRIA1, DDAH1, TPBGL, OPRL1, TOMM7, DDHD2, HSPB8, MGP, LIPC, RHPN2

Column: Table_6.xlsx-Sheet1-Abdominal_fat_E20-D1_only
Genes (361): IGFBP4, C1QTNF8, POLR2K, HES1, CRYBA4, CDT1, TENT5C, CIB2, CNKSR1, POLQ, SLC22A4, EGFLAM, GLB1L, ERMN, TMEM61, PLBD1, TFCP2L1, PCLO, KCNC4, COMP, COL9A1, VCAM1, HSD17B1, AIFM2, ANXA8, SOX12, WNK4, HOMER2, CTNNA2, TM4SF19, CILP, CRTAC1, MOB3B, NOP16, PTX3, NUAK2, TBC1D30, C4A, STARD9, SLC7A1, CRY2, KLF6, MGP, MATN3, CASP14, MMP13, EPB41L4B, PNPLA2, BHLHE40, SUSD3, FCER2, CABLES2, BMP6, AVPR2, CDCP2, SLITRK1, PGPEP1, DDAH1, APOC3, CFAP263, SBK2, ITGBL1, GMPR, PRSS57, RNF19B, HENMT1, LRG1, LOXL2, CCDC169, CAMP, ERBB4, TMEM184B, FAM107B, NT5DC3, ACKR4, CTSO, OPRL1, MSRB1, CYCS, XKR6, PROKR2, NMRAL1, BPGM, SIPA1L2, CPM, ZDHHC20, DDO, COL14A1, DHCR24, MEGF11, RHPN2, JAK1, ADCYAP1R1, EHD3, PPM1L, FREM1, PRC1, A4GNT, XK, MCRIP2, PODXL2, GASK1A, ADRA1D, KAZALD1, COL4A6, ADRA2C, CD200R1L, ACCSL, HRH1, PATJ, C16orf96, FKBP10, SORCS1, SEMA3C, SLC6A14, DAO, GRIA1, ZBTB32, CYSLTR1, COL6A1, ADAM19, SOD3, SACK1B, CADPS, SYN3, ADAMTSL3, EEF2K, KLF9, NIPA1, GFRA2, PTCHD1, BHLHE41, AHRR, NPAS2, NPM3, COL5A1, CMBL, CA2, SLC30A10, C1QTNF6, SHISA9, COL6A3, PLXDC1, PKIB, GINS2, PARM1, NEFH, MIOX, MINAR1, PTGDS, SLC17A9, EML5, TMEM117, SLC35D3, VWCE, SCD, SHMT1, CSGALNACT1, SH3RF1, KCNJ15, PODN, BCL2L15, BMAL2, LGI2, SUMF1, TOR3A, ARL15, TNFRSF11B, COL7A1, PTTG1, HRH2, CYSLTR2, LYG2, CKB, CHST7, STON1, ADAMTS5, PAQR8, GPR141, HARBI1, CAPN14, FAM110C, NSG2, TMEM37, THBS1, TNIP2, TIMELESS, FAM13C, HSPB8, GLIPR2, AEN, FGL2, CAB39L, TCF7, TMEM45A, SCFD2, SRPX, NRN1, FGFR3, PGR, RCC1, AHSA1, ETV4, INSIG1, PCBP2, SLC8A3, FAM89A, GRIA2, PCGF3, CNTN4, GLUL, ITIH5, SFT2D3, LAMA2, HSD17B11, DLK1, KCND3, LRRC75B, ATG13, CCDC92B, TRPC6, HSP90AA1, ANKRD29, HPS5, TPBGL, DKK2, PPIL1, HMCN1, PSD3, RBP7, DOT1L, KEL, TPPP, SLC25A42, DNAJA4, RHOF, LRP2, STARD13, ME3, RALGPS1, HSPH1, GPR85, TMC1, TMEM200B, ADAMTS13, TOMM7, CBS, EPB41L4A, PAG1, OLFML2B, GPRC5B, GRAMD2B, LPL, CNRIP1, C1QTNF12, CYP1A1, CCL26, ADRB3, CPLX2, HAVCR1, NTN1, HTR3A, LAMB3, TTC28, KIAA1755, TMEM74, ENPP1, LECT2, SHROOM1, UGP2, MAP7, SLC25A48, PDPN, CADPS2, SLC35F4, MXRA5, IL36R, AMT, ZMAT4, GALNT15, TPTE2, SLC16A12, TMEM132B, RRM2, MAZ, TNFRSF14, TNFSF4, TSHR, ACAN, RRP15, ACOX1, HTR1A, LACC1, IGDCC4, CDH3, NT5C3B, TNR, UPP1, MYO5C, SLC22A16, CHRNB1, CHID1, MYO5A, GPAT3, DHRS3, OSGIN1, PRSS35, NIPAL4, MUSTN1, TULP1, APOA1, PLCB1, SEMA6D, CDH8, IRF4, LHFPL3, ARHGAP20, CRLF1, PRELP, SLC5A1, EGLN3, MAP10, ISM1, C3orf70, SEZ6L, KCNB2, CACNB2, FREM3, COL23A1, GIN1, KCNT2, POF1B, SLC1A7, TXN, LONRF3, MOCS1, LGMN, LONRF1, TMEM132E, EIF4EBP1, ENPP6, CDHR4, NPM2, COL4A5, IL1R1, LRRC17, GPR132, FKBP5, TRABD2B, SLC26A8, ABCA12, CUBN, BNIP3, GGT7, NUDT1, RNF157, GJB2, EXOC3L1, CPQ, LSP1, SMURF1
